Paper: PMC12900441
Source: Rummagene, which extracts columns of genes from supplementary tables. Genes are given as human symbols even where the study used another organism, and not in the table's order.

Column: pntd.0013893.s005.xlsx-Cqs_RAWdata-Gene; pntd.0013893.s005.xlsx-Cqs_Mean-Gene
Genes (8): PGK1, H2BC21, MDH2, MT-CO1, RPL13, TBP, UBA7, MAPK3
